Gene lists read by software from the paper's tables and supplementary files (Rummagene). Names were converted to human gene symbols, whatever the organism studied; row order is not kept.

Genes (9): C4A, CD4, F8, SLC25A5, F3, C3, SLC10A4, CD1A, F7
Column: fneur-10-01380.nxml--Electrodes
Caption: **Table 2**  Peak frequency (Hz) in the δ and β2-bands in patients with multiple sclerosisO1O2P3P4C3C4F3F4Fp1Fp2T5T6T3T4F7F8

Paper: PMC6990108
